Paper: PMC2217059
Gene lists read by software from the paper's tables and supplementary files (Rummagene). Names were converted to human gene symbols, whatever the organism studied; row order is not kept.

Column: GP-7411.nxml--Unnamed_20
Caption: Two types of membrane-bound Na,K-ATPase preparation from pig kidney outer medulla were used: E**I**  Effect of Ionic Strength and Anions on Kdiss for ADP-binding to Na,K-ATPaseExp.C1C2C3C4C5C6C7C8
Genes (6): C2, C5, C7, C4A, C3, C6
